Paper: PMC7552479
Source: Rummagene, which extracts columns of genes from supplementary tables. Genes are given as human symbols even where the study used another organism, and not in the table's order.

Column: 12935_2020_1599_MOESM1_ESM.docx-0-GLUT1
Caption: database. Notably, we found that higher SLC2A3 expression positively correlated with poorer OS (Fig. **1**)  Additional file 1 Figure S1. Kaplan–Meier survival curves comparing OS (a–m) and DFS (n–z) between the high and low expression of SLC2A family members in gastric cancer. Figure S2. TIMER database analyzed the expression of SLC2A3 in pan-cancer. Figure S3. (a) Knockdown effectiveness of four siRNAs were tested by western blot. (b) The effects of SLC2A3 perturbation on other GLUT isoforms and HMIT were assessed by RT-PCR. Figure S4. The photo captured by JASPAR to predict the potential binding site in SLC2A3 promoter region by transcriptional factor STAT3. Table S1. Primers and RNA sequences used in this study
Genes (28): ALDOA, ARG1, CD163, CD80, CD86, ENO1, G6PD, GAPDH, GPI, H6PD, HK2, IL13, IL4, LDHA, LDHB, MRC1, PFKFB3, PFKFB4, PFKL, PFKP, PGAM1, PGAM4, PGK1, PKM, SLC16A1, SLC16A3, SLC2A3, TPI1
